Paper: PMC6237181
Source: Rummagene, which extracts columns of genes from supplementary tables. Genes are given as human symbols even where the study used another organism, and not in the table's order.

Column: v1.xml-Table_2-Unnamed_3
Genes (20): NDUFS1 ATP9B NEIL2 ACTN3 SYT4 KLF12 ZNF608 LHFPL3 SLIT3 TMEM106B BDH1 PALM2AKAP2 GFRA2 KIF13A SLC13A4 NEDD1 PJA2 PRR5L STARD3NL RGS6

Column: v1.xml-Table_3-Unnamed_3
Genes (11): TNIK ST18 SMCHD1 JAG1 COL28A1 PRKAG2 WDR46 ZNF804A GRB2 STMN2 RRBP1
